Paper: PMC2840184
Source: Rummagene, which extracts columns of genes from supplementary tables. Genes are given as human symbols even where the study used another organism, and not in the table's order.

Column: v1.xml-Table_2-Gene_abbreviation
Genes (5): PIK3AP1 PIK3C2A PIK3C2B PIK3CD PIK3R3
